Paper: PMC9822106 (part 64 of 178)
Source: Rummagene, which extracts columns of genes from supplementary tables. Genes are given as human symbols even where the study used another organism, and not in the table's order.

Column: pcbi.1010761.s009.xlsx-Epi_GEMs-V614
Genes (47): MALT1, ASPSCR1, PCGF3, MAPK11, SELENOP, BCL2L11, GCLC, F8A3, ZNF684, CEP120, MARCKS, CCN1, ICE2, CUL3, SHLD1, SNX14, CNTRL, HS3ST3B1, NMB, OTUD3, KLF7, CSKMT, YPEL2, ARHGAP24, DNAJA4, ATP6V1B2, MFGE8, ZKSCAN1, ATG2A, SH2D3A, MSH3, NIPBL, FOS, BMAL1, SLMAP, RRAGD, MT1F, LHPP, SLK, SGMS1, MTA2, NIPAL3, OXNAD1, PGPEP1, THAP1, NAA25, TMF1

Column: pcbi.1010761.s009.xlsx-Epi_GEMs-V615
Genes (46): ARRDC3, ZYG11B, SLF1, ZNF276, KLHL18, TBKBP1, TMEM106B, HMGCS1, ALDH3A1, SNN, TCF7, TBC1D14, LY6D, MTHFR, IRAK1, STK11, CLMN, SWAP70, URGCP, RCHY1, HEY1, ECHDC2, SETD6, CXADR, CLN8, C6orf47, ASPSCR1, CD40, SUPT3H, SETX, SLC25A44, ABHD3, ZNF234, SPTBN1, LAMA3, TRIP12, CEP120, MINDY2, GBP1, IER5L, FBXO3, HINFP, MIA3, UBR4, FAM53B, TNNT3

Column: pcbi.1010761.s009.xlsx-Epi_GEMs-V616
Genes (48): RCN3, KIDINS220, NABP1, KCNE3, NVL, ASAH1, HEXIM1, KRIT1, RAF1, ZKSCAN1, HSDL1, BCDIN3D, SCYL2, RABL2B, BTG2, STX12, RAD51D, AHR, OSBPL5, TBK1, CXorf38, ANKH, PMAIP1, KRT5, TXNIP, SRGAP3, UNKL, OPA1, ZFYVE16, HEATR3, NADSYN1, EEIG2, PCOLCE2, DNAJC10, XRN1, RPRD2, STK11, SOBP, NUP160, RAB27B, CD28, YTHDF3, SBNO2, MLXIP, RUBCNL, NXF1, AP1M1, VRK3

Column: pcbi.1010761.s009.xlsx-Epi_GEMs-V617
Genes (45): PDLIM4, CWC25, MTMR4, DSP, HGSNAT, CENPT, GCA, CCDC88B, PIK3C3, NIPAL3, ARL17A, CCPG1, MAP9, AKAP5, HOXB3, PCID2, GNA13, HBA1, RIGI, N4BP3, KRT8, TTPAL, CDS2, PDLIM1, CA11, H1-2, EXD3, TMEM245, ARL8A, RBM33, HNRNPUL2, CTSD, NUDCD3, ZCCHC2, KLHDC7B, TMEM158, TOR1AIP2, KLHL3, IQCB1, COL5A1, OAF, HK2, CYBRD1, PPP1R12B, RIMKLB

Column: pcbi.1010761.s009.xlsx-Epi_GEMs-V618
Genes (46): TNFSF10, SLC45A3, PSCA, HMGB2, SLC35A3, SLC24A4, DYRK2, NHERF2, NBL1, USP4, PLEKHA2, UBQLN2, RANBP2, MED13L, NFIB, KLHL9, MAPKAPK2, UPP1, SP2, TCHP, GOLGA4, XPNPEP3, GOLPH3, THEM4, ZNF394, ZNF512, ALDH5A1, ZNF362, DPF2, STMN3, CCN1, ZNF669, SLC27A3, FCSK, BNIP3, RBM12, MTSS1, NOL12, ZNF595, PRKRIP1, TLE3, GK5, ZNF561, KLHL21, SYCE1L, CCL28

Column: pcbi.1010761.s009.xlsx-Epi_GEMs-V619
Genes (44): ITM2C, AGAP6, NFKBID, URI1, DNAJA4, ELP2, EMP2, GALNT1, DHX30, LMO2, FCF1, ZNF692, RCOR1, ID2, XPA, HPS4, TSPYL2, DENND10, SEMA4A, ZNF302, SNX13, LRFN1, WHRN, MLLT3, CSAD, BANK1, RENBP, RARA, EXOSC6, PHC3, NNT, RNF146, NR4A1, NCOA7, CKLF, DDI2, GSTM3, IREB2, PHKA2, SLC38A10, JUP, PIEZO1, IGSF8, PDGFB

Column: pcbi.1010761.s009.xlsx-Epi_GEMs-V620
Genes (45): MSLN, SLC25A24, ATP8B2, AP2B1, ARL8B, LPCAT1, HDIP1, VPS41, SERTAD3, HELZ2, EXOC4, SAMD8, DRC12, PYGL, MGP, SMAD3, FBXO21, CH25H, TRIM73, ARHGAP24, DCUN1D1, GLYR1, DAPK2, LRRC14, LTC4S, ADHFE1, PNPLA8, RNF44, TOPORS, NECAP1, CAVIN2, SNN, PANK2, PMEPA1, FBXW11, LGALS8, PLIN2, PRRX1, POLR1F, CEP170, BAG3, FUOM, TNKS2, SEMA3B, WDFY2

Column: pcbi.1010761.s009.xlsx-Epi_GEMs-V621
Genes (44): RPS6KA4, PHACTR4, NBR1, GAPVD1, AQP1, IDO1, CDK11B, TADA2B, STRN3, PPM1D, SMNDC1, MMP23B, TRIOBP, ZNF502, PPP6R2, SHISA2, ARFGEF1, IFRD1, PCGF3, ENPP4, AKAP8L, H2BC15, UBQLN2, RAB9A, NECTIN2, RAB33A, METTL8, CCDC144A, ZSCAN26, ACOX1, SERPINB4, ENPEP, UBOX5, SLC71A2, MED16, CUL4A, UBE4B, THAP2, MMGT1, AHNAK2, POLRMT, TLK1, DCAF15, ASXL1

Column: pcbi.1010761.s009.xlsx-Epi_GEMs-V622
Genes (45): STEAP1, ESF1, RBMXL1, DUSP2, FOLR3, MMP19, RPP21, PYROXD1, UBQLN2, PLEKHM1, AHR, PCMTD2, GNPAT, PNPLA8, ATG9A, SEL1L3, ZNRF1, S100A14, SETD1A, PURB, KBTBD7, PRKCB, CREBBP, PER1, ALDH1A3, DCTN4, INTS8, SLK, SLF1, SGSM3, SEC24D, SSBP2, SIDT2, SH3BP2, ABCC1, DTX3L, ZNF417, CCDC71L, CCDC82, DIP2A, NSUN5, TMEM158, MYLIP, INPP5F, MANBA

Column: pcbi.1010761.s009.xlsx-Epi_GEMs-V623
Genes (46): ACOX1, EID3, H2BC11, ATXN7L1, ZNF148, AP2B1, SETD4, RRAGB, CD200R1, CD24, ADAP2, NTRK2, PLAU, ITGA5, PROSER3, ARRDC3, BTAF1, C6orf136, CR2, KRT15, PLAT, STEAP1, RALGAPA1, GIPR, ZNF431, AHNAK2, PLEKHM1, SMOX, ST8SIA4, CD86, TMCC1, TLE4, ATXN2L, FAM91A1, RETREG3, SLC25A37, CARNMT1, DNAAF1, GM2A, SFRP4, RRAGD, TCTA, PPP1R35, PARD6B, ZNF16, MED13L

Column: pcbi.1010761.s009.xlsx-Epi_GEMs-V624
Genes (46): WDSUB1, ZNF91, AKAP12, EMILIN1, MACC1, TRIM33, PDK1, S100A4, ATXN2, ZFP62, IKZF3, PHC2, PFN2, KRT16, CLN3, RREB1, TUBD1, ING5, NDE1, TRIP12, HNRNPUL2, UBQLN2, NFIB, SCAMP1, CFL2, CCDC97, DRAM1, ZNF319, JSRP1, GALNT2, CLEC7A, SFSWAP, ID4, NKAPD1, RASGEF1B, ITGB4, AP5M1, LMTK2, OSTM1, PARP8, ADAM15, CDK12, UFL1, SCG5, BICD1, ZNF567

Column: pcbi.1010761.s009.xlsx-Epi_GEMs-V625
Genes (45): SGF29, BCL3, IER5L, PDLIM1, DYRK2, SDR42E2, SMPD1, H2BC11, SNTB2, DDX19A, ZCCHC7, PRMT9, RAMP1, MCM3, EIF5A2, NT5C3A, EHF, USP47, JAM2, CREBBP, ARL8B, TM7SF2, GSN, MAD2L1, IL13RA1, LENG1, C1orf174, IRF9, XPO4, PTGER4, CA2, TBC1D15, EFNA1, MT1M, TACC3, ABHD2, BTN3A3, CXCL2, MTREX, IRF2BPL, LMBR1L, ZNF766, CCDC80, TBC1D14, ZNF688

Column: pcbi.1010761.s009.xlsx-Epi_GEMs-V626
Genes (46): LIX1L, DST, CEP250, GPATCH2L, RASA1, NXF1, HSPH1, NBPF19, FOXO4, VPS45, IL4R, FDCSP, NBR1, GGT1, PPTC7, PEX1, MGP, SPARCL1, HIPK2, SPG11, SCAF4, STRN3, RPRD2, SRD5A3, LTB4R, CUTC, PDGFRL, ZFX, PHKB, SATB1, ANKRD13A, SDR39U1, KLHDC4, TRAFD1, AFF1, IRGQ, GALNT11, FEM1C, OPA1, PIP4P2, PIKFYVE, PGBD4, UBE2V1, POU5F2, MLLT3, PRELP

Column: pcbi.1010761.s009.xlsx-Epi_GEMs-V627
Genes (46): GK5, MCOLN1, PAPOLG, ZNF687, NKAPD1, GDF11, KAT8, CD1D, MAN2C1, CENPC, SPARCL1, CD40, ECHDC2, STAT5A, ACADSB, SLC43A2, MAP3K7, PPP6R2, RNF168, IL13RA1, NFIB, SUN1, AUTS2, BCL6, POC1B, JUNB, NISCH, RNF220, PLEKHN1, HGSNAT, SPRR2D, STS, APOL2, FBXW4, SRF, UBE2Q1, H2AC25, ATP10D, JAML, ZDHHC6, TMEM127, SLC35E3, GMCL1, PHF3, SMYD4, GAS6

Column: pcbi.1010761.s009.xlsx-Epi_GEMs-V628
Genes (46): HMOX1, RNF38, NT5C2, PABPC1L, BEST1, NR3C1, RERE, KMO, GCHFR, ZNF518A, LHPP, HILPDA, CCL21, TMEM106A, HCFC2, ATP13A3, NEDD1, ACSL1, SLC12A6, CIART, KLF10, IGFBP5, RMND5A, CDK5RAP1, LIMK1, MAP3K7, TPM2, DNAJC5, H2AC20, YY1AP1, KRT6C, NPIPB5, ZNF577, GLYR1, MEF2A, ERMAP, PGAP6, P4HA2, TMF1, LTBP4, ATF7IP, DCN, UBXN7, CFH, KDM7A, HIP1

Column: pcbi.1010761.s009.xlsx-Epi_GEMs-V629
Genes (47): PDPN, POLK, GTF2IRD2B, LILRA2, MARCKS, DYNLL2, NCK2, WDFY2, STIM2, RNF24, SLC5A3, RAMP3, MAGT1, MAP3K10, CPT1A, CREB1, PTGES, FOXK1, STX11, NFAT5, BLNK, GBP1, CEMIP, PRKACA, ATXN7L3B, NIPBL, PIDD1, ZNF721, RHCG, STRBP, ASAP1, ZBTB2, GM2A, ZNF644, CALML5, EPHX2, PIK3R3, HS3ST1, SUCO, PRKRIP1, IL13RA1, KLHDC4, APOBEC3C, AMTN, VCL, SLCO4A1, GSR

Column: pcbi.1010761.s009.xlsx-Epi_GEMs-V630
Genes (45): GAN, OTUD7B, RAF1, GOLGB1, TMEM127, MB, COA6, DSC3, IRAG2, PANK2, PAK1, TSPAN13, ZNRF1, ZNF329, USP47, RBL1, TSC1, UBN2, ANKS3, ZNF626, ARID4A, ANKRD13A, SLC9A8, PRRC2B, ZBED2, CYB5R1, SORD, INTS3, MMGT1, RGS14, ARRB1, IGHMBP2, ZNF277, KANSL1, SF3B3, PWWP2A, BTBD7, ZNF419, PLCXD1, LLGL2, PARP4, NOSTRIN, SRGAP3, ICE2, DIABLO

Column: pcbi.1010761.s009.xlsx-Epi_GEMs-V631
Genes (42): NPRL3, TNIP3, PTCH2, ARAP2, SYT11, ZNF891, HYAL2, GGT1, FKBP4, GTF2B, ZRANB1, CEP162, NOTCH1, SEC23A, SLK, GM2A, ING1, GCH1, ASF1A, C17orf67, SPAG9, SLC39A9, PLEKHA1, KDM7A, RNF44, THEM4, SPOP, SPHK1, SQLE, ZNF626, KPNA5, DHX30, IGSF8, DDIT3, CA2, ZMYND8, CCDC14, RAD9A, PNPLA2, FBXO38, CLEC16A, SYNE2

Column: pcbi.1010761.s009.xlsx-Epi_GEMs-V632
Genes (48): CCNK, SBSN, KLF5, AKTIP, RXRA, REL, RAD17, CAMKK2, PAQR6, HERC5, RASSF2, WDFY2, SPATA33, IL1A, CDK10, MICAL2, ARHGEF9, CTSC, VPS36, CEP57, ZBTB43, EFR3A, FOXO3, ST6GALNAC3, DDX39B, PCNX2, CDKN2AIP, MRPL1, ADAM19, POU2F1, RAB27A, WIPF2, PLTP, GEMIN7, GMPR, RASA2, GMFB, CNOT9, CABIN1, TBC1D14, EPG5, RALGDS, TFEB, VAMP1, RNF141, PWWP2A, ATXN7L3B, EPAS1

Column: pcbi.1010761.s009.xlsx-Epi_GEMs-V633
Genes (48): UGCG, RECQL, SPTY2D1, ANKRD36C, CA2, FOSB, EXOC1, TRAPPC8, HUWE1, RPAP2, LRRC15, RGS3, SYNJ2BP, GADD45B, ID1, SLC12A6, PRKAR2A, LIMK1, FBXO41, SLC7A11, AFAP1L2, IP6K1, DAAM1, TUBA1A, TGFBR1, JARID2, IQCB1, CRYZL1, SPATA2L, FLVCR1, GABRP, HAUS2, ZNHIT6, ARSB, CTDSPL2, COL7A1, PEX26, ARMC5, RNF19B, GALNT6, PHACTR1, SEC23A, TNKS, CD81, DCAF8, TUBB4B, NGLY1, CWC22

Column: pcbi.1010761.s009.xlsx-Epi_GEMs-V634
Genes (48): ATXN2L, PPP6R2, AP1G2, HYAL2, LAMC2, DHRS1, GLE1, CENPF, CHUK, RAB8B, UBE2V1, RHEX, UBE2W, CLCN6, CTBP1, PSTPIP2, DYNLL2, MAGEE1, ZNF589, CNOT4, C2CD4B, LAYN, RUNX3, DNAJB1, RABL2B, TLR10, CSNK1G3, DIAPH2, PPP6R1, TNFSF10, ISG20L2, RMND5A, FBXO48, NR1D2, NHERF2, HSPB8, PNPT1, XCL1, TMEM62, SOCS5, STIM2, BTG1, ETV7, ZFR, FSAF1, KAT7, BIRC3, IL24

Column: pcbi.1010761.s009.xlsx-Epi_GEMs-V635
Genes (42): NADSYN1, MLLT6, PHF6, SAXO6, ZNF638, PCID2, RUNDC1, MAP4K4, TMEM33, LPL, SESN1, ASNSD1, FNIP2, TRIM4, IQSEC1, REC8, HERC4, PATL2, SNRNP48, MDM2, TMEM87B, CFH, SECTM1, EDRF1, BRCC3, AGFG1, OLFML2A, ZNF524, GALC, ARNT, KRT15, ALG12, ACTB, FOLR3, FBXO21, TMCC3, ARAP1, C18orf32, ZNF445, LGALS8, ITGA5, DEFB1

Column: pcbi.1010761.s009.xlsx-Epi_GEMs-V636
Genes (47): FAM53C, MGP, GMFB, TM7SF2, EEIG1, TEPSIN, ALDOC, SLMAP, DDX3Y, SERF1A, STARD4, CIPC, FEM1B, CCL28, ADCY7, QRSL1, BCAS1, KIAA0040, LPIN2, ARRDC2, MED13L, SYNPO, ATP6V1B2, MATN2, PTBP2, UNC119, ZC3H8, SENP5, CARS2, RRM2, TMEM167B, KBTBD7, SMAD1, KIF22, OVOL1, MIGA1, NGLY1, ANKRD28, RELCH, DNAJC5, NMB, NR3C1, KIF20B, PBRM1, CALCRL, PYROXD1, TET2

Column: pcbi.1010761.s009.xlsx-Epi_GEMs-V637
Genes (42): CYP2R1, CSNK2A2, SPAG9, XPO1, ZNF345, RIT1, TUG1, RAB1B, RNF6, UPF3B, SUPT20H, UXS1, SYT15, NAA25, TAF3, ZNF577, ISG20L2, ZNF721, PCDH1, MTMR6, CRTC3, ZNF792, KIAA1143, SERPINF1, HERC2, SGSM3, NAGA, CTSL, DIPK2A, TRIM13, CMC1, ZNF765, TET2, CBLL1, ARRDC4, MFSD11, PXK, PHF6, BRD3, APOL3, ZNF37A, CFAP20

Column: pcbi.1010761.s009.xlsx-Epi_GEMs-V638
Genes (44): PIGM, DIAPH2, KIAA0232, SOX4, GABBR1, N4BP2, ETV7, EPHB6, AOPEP, NUSAP1, SSBP3, DGKH, PSTPIP2, CTHRC1, POLRMT, ATP2B1, CA9, HGS, DNAJC13, TTL, GJB6, RBM26, THADA, PATJ, ZNRF2, CC2D1A, BAHD1, SENP5, STAMBPL1, STYX, TPCN1, MKNK2, CCDC7, NUDT16, PTPN9, LPAR6, OTUD5, TOM1, ACSL4, CD55, GCLC, FAABTP, CACUL1, IFIT3

Column: pcbi.1010761.s009.xlsx-Epi_GEMs-V639
Genes (42): HERC6, FCRL1, PRR7, EAF2, SMAD5, PLEKHA1, LYRM7, IL6ST, WDR59, DDI2, PTPRS, CREM, PHKB, RAI14, EFR3A, SPON1, ZNF518A, CGRRF1, AXL, SMC1A, ASXL2, SMIM1, MAGT1, ARL14EP, SEL1L3, DAAM1, ITGB2, BTBD7, LTB4R, RNF141, ARL11, RAB9A, MAP2K7, TNFRSF21, EPS8L1, EHF, ABTB3, RNF4, PDE7B, SHTN1, MLLT6, CMC1

Column: pcbi.1010761.s009.xlsx-Epi_GEMs-V640
Genes (45): KAT6A, ZNF487, TGFBR1, TMEM255B, CLCN6, RUNX3, RNF138, PPP1R10, DSC3, H1-4, HSPA6, NRP1, UIMC1, SRF, APOL3, AKAP8, TMEM191C, MINDY2, SPAG9, SLC35E1, SMNDC1, TSHZ1, CXCL17, TMEM131, H2BC15, CWC25, ZNF419, GNS, FRMD4B, CMTR2, STK26, MAST4, HEMK1, EGFL7, HMGCS1, LIN7A, NDOR1, DDX10, DIS3, PTGIR, TUBA1A, TMEM170A, GGA2, SLFN11, COL3A1

Column: pcbi.1010761.s009.xlsx-Epi_GEMs-V641
Genes (47): PELI3, HIRA, GSN, EML2, PDLIM5, FOXK2, CNOT8, ATG14, HAUS3, CAPN3, NOCT, ZNF585A, RABGAP1, PER1, REXO1, MLH3, STX12, RAMP2, PIDD1, CCAR2, PODXL, TMEM170A, PPM1N, PIK3CA, LETMD1, HLX, FKBP11, TMEM181, MAP3K10, PDP1, RAP1GDS1, RXRA, MMGT1, ASNSD1, RND1, DBF4B, KLF11, NR4A1, ZSWIM8, NOL10, ITFG2, HMGCR, VPS13C, KDM4B, PRKD3, RANBP2, MESP1

Column: pcbi.1010761.s009.xlsx-Epi_GEMs-V642
Genes (45): CYB5D1, URGCP, DNMT3A, SEL1L, LIMK1, BOLA2B, ZNF143, PREX1, ARSB, DMXL1, NBPF11, EXOC6, STARD3, SEMA6B, IL6ST, ZSWIM4, STAG1, F3, ENC1, ACOX1, SLC18B1, PUM2, C1orf56, RBM22, AURKB, NID1, CENPT, KLK6, ZNF518A, NEK7, PRR5, GOLM2, CXCL11, ARID2, ZBTB35, USP20, DIPK2A, ATOSB, ABR, MAPK11, ZNF398, DHX8, ZNF551, CUL3, THEM4

Column: pcbi.1010761.s009.xlsx-Epi_GEMs-V643
Genes (48): SFXN5, ODAPH, EDEM1, IGFLR1, SELENON, ATG13, NPEPPS, SSX2IP, KIAA1328, STN1, SOCS3, VAMP4, OAS2, MRPS31, RAB4B, BTK, TSC1, HOOK3, YPEL4, SQLE, SECISBP2L, POLR2A, TYW5, CORO1C, RNF138, ZBTB7B, PNPLA8, IER5L, SATB1, LMOD3, CSGALNACT1, ZNF76, IL4R, ZMAT3, GDPD5, KAT2B, PECR, RBMXL1, ATP6V1B2, ABHD14A, WDR73, ATG16L1, CEP57, EBLN2, HERC2, FRMD8, TTF1, MED1

Column: pcbi.1010761.s009.xlsx-Epi_GEMs-V644
Genes (46): CYSLTR1, HIPK3, DOP1B, ZNF274, VMO1, UBXN7, CRIM1, RAB4B, SH3BGRL2, BTN2A1, PGAP1, FMO5, CDKN1C, DNAJB1, S100A8, VPS18, DCLRE1C, TMEM87B, ZNF561, MTMR12, ING1, POLR3E, TNKS, ABHD5, PBX3, SLC60A2, NNT, CRCP, YJU2B, GLYR1, SEMA7A, OXR1, ZNF273, FAP, TTC22, EMP1, ZNG1E, HEMK1, PEX26, WAPL, PPP1R15B, PLEKHA2, SCAMP4, DYNLT2, GTF2H2, TSPYL2

Column: pcbi.1010761.s009.xlsx-Epi_GEMs-V645
Genes (45): SIPA1L1, NCF4, RMND5A, ETFDH, ATF7IP2, TMEM65, TRIM66, LILRB3, TLE1, ADGRG1, MPP7, CFL2, SEMA6A, NINJ2, SLC15A4, NPEPL1, SENP7, ZNF708, COA6, MED13L, COP1, FAR1, SNX29, CASP2, ANKZF1, TXNIP, ZNF451, MED16, RXRB, NUFIP2, MPHOSPH9, SMCHD1, A2M, ZNF684, PLAT, SCAMP4, ZNF230, C12orf76, ZNF83, YTHDF1, MLLT3, ARID1A, CAMK1D, CHMP6, MSL1

Column: pcbi.1010761.s009.xlsx-Epi_GEMs-V646
Genes (47): UBOX5, PHF2, CARNMT1, UBA1, ZNF721, LIN7A, AGPAT3, ZNF517, TRIM8, TSPAN2, ERCC5, OAS1, BLTP1, ZRANB1, ATG2B, ZG16B, TTF1, ATF3, ATF7IP2, METTL17, KIF2A, JAM2, TRIM4, FURIN, IL13RA1, RAB5B, JOSD1, TRIM59, ERN1, ZFX, PSMA6, POMT1, MAP2K7, NRP1, LOXL1, MTRFR, ARMH3, SMPDL3A, GEMIN7, FBXO48, GALNT7, XRN1, MEF2A, DDIT4, RERE, SNN, ZEB2

Column: pcbi.1010761.s009.xlsx-Epi_GEMs-V647
Genes (45): ZNF800, ZBTB34, MAST3, STRN, AGMAT, ZDHHC1, NFKBIB, TOR1AIP2, ABCA2, ARID1B, CARF, STAU2, CENPV, GALNT7, NR3C1, PIGN, PPP2R5A, PPWD1, RARRES2, NOTCH4, ABHD13, RCBTB2, POGLUT1, FSCN1, NEK5, CREB1, MB, APOBEC3C, PLCG2, DOCK11, MT1X, CPSF2, LBH, PDS5A, AGA, SLC25A37, SOCS2, ATG2B, MIA2, CMC1, USP32, PGGT1B, SFR1, KIZ, C21orf91

Column: pcbi.1010761.s009.xlsx-Epi_GEMs-V648
Genes (45): GPR141, FSCN1, TFF3, TLE4, SYNJ1, STAG1, PHLPP2, CD300A, TMED5, PURB, CCDC50, SLC7A6OS, CENPM, SAMD9L, ZNF224, TMEM143, CEACAM5, ISG20L2, GK, ERGIC1, ST3GAL2, FEM1B, CWC22, PLPP1, CCL8, TMEM260, FCF1, UBR4, INAFM2, GPAT4, SP140L, YY2, TRAPPC9, ADRB2, ZNF33A, SFXN5, OGFRL1, RDH11, UBE2W, TACC3, ADNP, EXOC6, ANKRD36, NXF1, PHTF1

Column: pcbi.1010761.s009.xlsx-Epi_GEMs-V649
Genes (46): RIGI, SP140L, NPC1, STAT6, PAK1, LIPA, BLOC1S3, EFNA5, FGFBP3, ECE1, CAPN10, ANGPTL2, FAR1, SEMA3B, ZNF148, MIDN, BOD1L1, NPTN, TMUB2, IRF2BPL, SLC8B1, POU2F1, RASD1, UBE2C, FCGR3A, SORD, CLEC16A, IREB2, LMOD3, YOD1, MED1, MFAP5, HEXD, ZNF451, ABCA1, PLEKHN1, ADAM17, FAM76B, SC5D, ACAP3, C6orf132, THRA, CEMIP2, EXOC8, KAT6A, COL19A1

Column: pcbi.1010761.s009.xlsx-Epi_GEMs-V650
Genes (47): PCNA, BORCS6, FRS3, ZNF253, KLK10, FBXO21, ZMAT3, ACAD8, GADD45B, CALML3, IGFBP6, ATAD2, ETV6, UBA1, EXTL3, FBRSL1, AGL, PRCP, XPA, TRIM11, ZNF524, NPIPA1, CHD1L, THEM4, CSF3, ALG13, CCL17, LTA4H, CARNMT1, FUCA1, ERMP1, PHKG2, WIPF2, PLAU, TMEM127, PLPP5, CRTC2, MYO5A, RGS14, XPO7, CD8B, NACC2, PPM1N, GPRIN3, TCF20, MPPE1, KDM3A

Column: pcbi.1010761.s009.xlsx-Epi_GEMs-V651
Genes (44): PPM1D, DNAAF9, IGFBP7, NOL10, SETD5, C3, C12orf76, ARHGAP1, ECM2, NUAK2, SLC4A7, ALPK1, NPTN, ARAP2, CLDN5, CLASP2, COL4A2, TTC32, SIRAL2, RPRD1A, LYNX1, SFXN5, SMPDL3A, FMNL3, CUL5, ASPSCR1, SAMD8, DYNC1LI2, RELCH, NLRC3, LEF1, C21orf91, FUOM, SRGAP2C, RECQL, TRIM11, KLHL8, CCND1, PSD4, MROH8, ICE2, S100B, RPS6KA4, HEXD

Column: pcbi.1010761.s009.xlsx-Epi_GEMs-V652
Genes (43): RBMXL1, SSH1, HES1, SMARCA2, CEP350, CBLL1, AP5B1, ZCCHC7, PLXNB2, SEC23A, C3orf38, ORC4, BTBD9, APMAP, SIN3A, HIPK3, GLIPR2, PCYT1A, DENND6A, RGCC, NOTCH2, C3, SMPDL3A, AGGF1, ZBTB1, DNAAF9, ANKAR, AEBP2, MED15, IGFBP3, UBA1, DIRAS3, CIPC, CUTC, TMEM45A, KLHL2, LENG8, COQ7, KIN, ZNF770, FBXO33, OGFRL1, PURB

Column: pcbi.1010761.s009.xlsx-Epi_GEMs-V653
Genes (45): AKAP12, TRMT10C, GAB3, RPA1, GNL3L, LPGAT1, BTBD7, KHDC4, IL4R, RNF146, ZNF524, ZNF414, SESTD1, PHLPP2, ANKRD22, ATG9B, WNT5A, DCAF8, C9orf72, DGLUCY, FEM1C, CCDC50, SHLD1, HSDL1, TBC1D20, KLHL18, CLASRP, WIPF2, WARS1, HPGDS, SPTBN1, MMD, RRAGB, FRMD4B, UGGT1, TMCC1, HIPK1, VEGFA, TRRAP, ZNF277, PPP6R2, TMEM120A, MLXIP, BBC3, SCAMP4

Column: pcbi.1010761.s009.xlsx-Epi_GEMs-V654
Genes (47): NLRP1, STX11, DCTN4, NIPAL3, CKLF, FNDC3A, ZNF121, SLC30A7, ANKRD52, CUL4A, ALPK1, AXIN1, DENND2C, GCLC, ANKRD22, ABHD5, EME2, CDK5RAP1, STIM2, AQP1, SGSM2, CA5B, H6PD, SMG6, MATN3, MAP3K8, RIC8B, TFRC, MMD, STARD4, STN1, IDO1, FRYL, TBC1D25, SCRN2, SMC1A, EXOC1, USE1, KLHL9, ZNF589, RBM10, GALT, CREM, METTL8, MTHFR, FOXK2, EAF1

Column: pcbi.1010761.s009.xlsx-Epi_GEMs-V655
Genes (46): MYD88, CENPL, PPP1R15B, CITED2, APOBEC3A, PHC2, HIPK3, PDP2, LHFPL6, TAF8, KMT2C, MKLN1, BIRC5, STK24, KRT78, GSK3B, TFCP2, CCND1, NAB1, TSPAN5, CXCL16, STRN3, SLC35E3, LPCAT4, NRP2, ATXN7L2, ZNF211, NUDT16, QRSL1, WWP2, TBC1D19, D2HGDH, COL5A3, ECM1, GOLGB1, MLH3, RNF113A, ACOT7, ADPRH, PRPF39, FAM3D, P4HA2, USP7, CDK17, RNASEK, MLXIP

Column: pcbi.1010761.s009.xlsx-Epi_GEMs-V656
Genes (45): EMP1, CCNY, SLC27A3, ZNF740, C1orf56, CRYZL1, SPINT1, NIPAL3, CCL19, YTHDF1, AP2B1, INSIG1, ASF1A, EPS8, ATP6V1A, ATP13A2, HPGD, CHIT1, LRRC58, MAL2, PYROXD1, CPEB4, CXCL17, SPEN, ACAP3, PRKCD, IRAK1, PHKA2, BEX2, C2orf69, ZNF544, KRIT1, TBC1D5, PANK4, ZDHHC20, CHSY1, CUX1, MAP1B, IL12RB1, THAP7, BCAM, MAVS, COL7A1, AP5M1, LYG2

Column: pcbi.1010761.s009.xlsx-Epi_GEMs-V657
Genes (45): RPL7, EFHC1, ENC1, HUWE1, KCNK5, KLF16, ZNF254, MORC3, CLK2, HERC5, TTLL3, RUNDC1, PMS1, RABEP2, CXXC5, PPP1R12B, C11orf21, KRT4, IGFBP3, TMEM245, PLCG2, CACUL1, TRUB1, KIF1B, ZNF814, IRAK3, ABHD13, KLHDC1, COL7A1, TBPL1, PCSK1N, OXSR1, SLC39A9, L3MBTL3, PRR14, MPHOSPH9, ARL4C, ZNF292, TCHP, MNT, RNF39, RPS6KB1, MYLIP, ZBTB20, THAP6

Column: pcbi.1010761.s009.xlsx-Epi_GEMs-V658
Genes (44): ATF2, CLEC11A, NECAP1, MMP7, GCHFR, STX17, MUC1, AMMECR1, LZTR1, SLCO3A1, MED29, IFIT5, ATG16L2, ZNF382, FANK1, CCNL2, PTCH2, STAM, TAF8, LCORL, PLAG1, MCTP2, ZBTB43, NCALD, CLDN15, STXBP3, ACBD4, AARSD1, METTL3, TMEM60, CMTM2, TMEM131, EFHC1, PPWD1, ARL5B, ZBTB16, CNFN, TOB2, KLHL24, UXS1, RAB3D, CRIM1, TMEM71, ZFR

Column: pcbi.1010761.s009.xlsx-Epi_GEMs-V659
Genes (42): ZDHHC20, TMPRSS11A, RCAN2, SLC8A1, GLYR1, CLIP4, GCNT1, KLHL36, CAPS, SH2D3A, AGGF1, HDAC10, TNFRSF1B, FIZ1, ADNP, PHACTR4, AGL, EAF2, LDLR, MTO1, PHF3, ATXN1, C1orf21, SEL1L, NEXN, CDH11, FAM53C, EPCAM, NBR1, STRBP, MLLT6, AMZ1, ADAM28, P4HTM, GLUL, MED26, DCAF15, STIM1, RBM12, SHC1, ABHD13, UQCC5

Column: pcbi.1010761.s009.xlsx-Epi_GEMs-V660
Genes (46): SULF1, KIF20B, ASPSCR1, ORAI2, FCER1G, ZNF148, TUBGCP2, CHORDC1, BCAM, ENTPD4, TRMT2B, SNX20, SEC24B, GEMIN7, TTF1, ZNF33A, CCL23, GNPAT, JOSD1, HACD4, ZNF426, LLGL2, ITGAE, ARHGEF3, CDKN2D, ERGIC1, ERN1, NSUN5, LIX1L, NUP160, VAV3, CKB, AP3S2, MAVS, VPS39, ABHD5, MARCKSL1, P4HA1, PLAU, USP9X, ZDHHC20, KIAA2013, H2AC6, TENT5A, MAP4K4, ZNF646

Column: pcbi.1010761.s009.xlsx-Epi_GEMs-V661
Genes (41): TLR5, SF3B3, NLRP3, TNFAIP3, FAM13A, GALNT1, CD177, SIPA1L3, AKAP8, DOCK9, CCNYL1, CDK12, PPP2R5E, METTL3, RAB11FIP1, KIF20B, FKBP11, PPTC7, TATDN2, IKBKB, VRK3, KCNK6, PCED1A, VPS53, TOGARAM1, SCAMP4, F2RL3, ULK3, RIPOR2, HENMT1, PTCH1, SIMC1, PLCH2, PMAIP1, NFKBIB, PRR14L, CREM, SHTN1, SYNJ2BP, TBC1D25, GAN

Column: pcbi.1010761.s009.xlsx-Epi_GEMs-V662
Genes (48): SOAT1, YTHDF3, ARID1B, HACD4, CCDC28A, F8A1, FCGR3A, MYLIP, ATP6V1A, IFI6, CFL2, ULK3, INTS15, DSTYK, PDP1, RNF24, TNK2, CFAP410, FNDC3B, ARID1A, ZNF7, ZCCHC7, ZNG1E, MSI2, SESN3, RIN2, FOXN2, PHKB, RNF44, IL11RA, MSL1, ING3, SLC39A9, CNOT4, BRD9, EXOG, SAMD10, HEY1, RMND5A, MYD88, TNFSF12, DNAJC13, RESF1, PLCB1, NMB, ZNF432, CAMTA2, DCAF8

Column: pcbi.1010761.s009.xlsx-Epi_GEMs-V663
Genes (46): PYROXD2, MRI1, RAB5B, DPF2, SLC35E2B, NRIP1, MLKL, LGALS8, OLFM2, KLF4, TSC2, NUP153, SRRT, SPINK5, APOL3, ZXDA, ZNF785, ABCG1, WDR5B, RP9, MT1E, ZNF292, PNPLA8, MGRN1, ECHDC2, TMED5, ARRB1, TMEM167B, NR1D2, ZFP90, MRPS31, THADA, TWIST2, CD40, ITGA9, BTAF1, PTPRE, VPS8, VPS11, TUBE1, CRKL, CPLX1, TMEM229B, CDKAL1, NFATC2IP, ZNF506

Column: pcbi.1010761.s009.xlsx-Epi_GEMs-V664
Genes (46): ZNF800, PID1, PHLPP2, KYAT1, TOR4A, MYB, ERGIC1, SERF1A, SNCA, DCP1A, TYK2, SPON1, LETMD1, ZNF880, HNRNPLL, ABHD17A, LYPD2, UBR3, TRIP12, ZNF566, CC2D1A, SYT5, TAF3, GSDMB, MAFB, MYEF2, EAF2, TCEANC2, SLC20A1, CHUK, RUNX1, RNF220, GAN, XPA, TTPAL, HILPDA, SHC1, UGDH, NAMPT, PURA, CCNK, POLR2A, CSF3, VIM, TBXAS1, HERC2

Column: pcbi.1010761.s009.xlsx-Epi_GEMs-V665
Genes (45): PHKA2, TMEM244, A2M, NRP2, ZNF703, SYNE2, TNFAIP2, CAMK2D, VRK3, BROX, TUBD1, SLC25A35, SORD, OAF, SLC16A3, TVP23C, CBFA2T3, GPR68, RBSN, KIAA0319L, TRIM25, DYRK1B, DYRK1A, MTERF1, TRMT6, ATXN7, ZNF394, PSEN1, FNDC3A, C11orf71, MKLN1, EAF1, RELT, POM121C, TNFRSF25, ZBTB11, AMMECR1, TPRN, S1PR1, BLOC1S6, DERL3, THBS4, ZNF7, STX11, GAK

Column: pcbi.1010761.s009.xlsx-Epi_GEMs-V666
Genes (46): MCRIP2, COL4A1, RABEP2, KCTD20, MTMR9, INPP5K, SLC39A8, MYL9, TMLHE, MED16, STX17, CXCL8, DHX38, CXXC1, TM6SF1, ABHD3, PPP1R35, SLC25A38, KLHL6, ABR, DICER1, TMEM106B, SIN3A, PPP3R1, KIR2DL4, ZSCAN26, UVRAG, MCM3, GAS6, C9orf72, ACSL1, GOLGA8B, SNCA, RAB30, COX7A1, ARSD, HACD1, ZNF606, TRUB1, PUS7L, FKBP4, IRAK3, SGPP1, MXI1, NPRL3, GIMAP6

Column: pcbi.1010761.s009.xlsx-Epi_GEMs-V667
Genes (45): CLSTN1, TAPT1, PIK3R1, IL6, ARL14EP, GTSF1, ZNF514, AFF1, PARP10, SUMO4, IKBKE, ASXL1, SULT1A3, OCLN, BRD1, STRN4, NAPB, ALG6, PIF1, UNK, TMEM33, PPP6R2, CPSF7, COG5, SKIC3, ARSA, ABCG1, CEP135, GNG7, PATJ, STIM2, PRKRIP1, CREB1, MB, KMT2C, YTHDC2, TRIM11, TRMO, MBD3, CLDN5, NBPF14, TRIM13, SGSM2, C1orf174, RTP4

Column: pcbi.1010761.s009.xlsx-Epi_GEMs-V668
Genes (47): ARMC7, KDM2A, SMYD4, ADTRP, MIOS, AP5B1, HNRNPLL, FAS, BDP1, LYPLAL1, RBM14, TK1, IRAK3, DMKN, CREB1, POLR2A, KCTD21, DHX57, FAP, CA11, STRN3, GPRASP1, UXS1, DYNLL2, MEGF9, RAB21, GLMN, ARMC8, PXK, NFKBID, PDZD4, GSK3B, ALG12, SDR39U1, PCID2, LRRC2, CEP85L, APOM, TTF1, CCR10, ANKRD35, PGPEP1, ICOSLG, HEXD, SRCAP, GHRL, FAM219B

Column: pcbi.1010761.s009.xlsx-Epi_GEMs-V669
Genes (43): ZNF559, DDX51, SH3YL1, ZMYM5, CCDC50, ACADSB, NADK, SH2B1, CPNE8, SIRPA, SQLE, KLHL21, TTC39B, NPEPPS, INSIG1, SDR16C5, TAPBPL, EP400, STAT5A, SERPINE2, ANKRD13A, CRTC1, VPS26B, STK38L, NRDE2, WRN, KIAA1143, MAST3, RUNX3, PLEKHG2, ZFX, LRIF1, RPGR, SESN3, NPRL3, KAT6A, REC8, GSR, LETMD1, DICER1, DDX60, ERCC6L2, THBD

Column: pcbi.1010761.s009.xlsx-Epi_GEMs-V670
Genes (48): CYP3A5, CWC22, USP22, CAMKK2, NKAPD1, MXI1, POFUT4, ANKRD49, BEST1, ITGA6, CDK17, PPP2R5E, SPTY2D1, ATF1, STK26, PRPF18, ZNF784, FASTKD5, EEIG2, GCA, PROSER3, LRRC58, CD101, TSLIG2, C6orf136, LRRC14, TBC1D20, SLCO2A1, SNAPC4, TUBGCP2, MAPK11, SEC23IP, COL18A1, MEPCE, R3HDM1, IL6ST, HAGHL, SP4, UGDH, SMAD3, P4HTM, HIPK1, DUOX2, INPP4B, IGFBP4, CCDC146, KLHL6, SDC4

Column: pcbi.1010761.s009.xlsx-Epi_GEMs-V671
Genes (44): PANK2, ARRDC2, EP400, NPEPPS, ITGA1, DIP2B, DLG1, PIK3C3, TIA1, BTBD7, VPS9D1, ARB2A, PLCXD1, IRAK4, KCTD2, F8A1, STAT6, PARP10, CEPT1, KHDC4, TPCN1, EML4, RAF1, HNMT, SPP1, STX1A, ANKRD37, DCP1A, LRRC8D, CHMP6, NUDCD3, KMT2D, SERTAD3, TMEM120A, BEST1, NINJ2, RAB4B, ANKRA2, GXYLT1, DPF2, STRBP, GCLM, ARID3B, NPTN

Column: pcbi.1010761.s009.xlsx-Epi_GEMs-V672
Genes (47): NCALD, PDLIM1, ZFP91, H1-3, B3GNT2, XPA, PMAIP1, SULF1, MED29, GPATCH2L, FOXK1, LYAR, BCDIN3D, CEMIP, ARFGEF1, G0S2, VPS18, ARID2, MCM7, ATG2B, NGLY1, NDRG1, PITPNM1, HIPK3, RC3H1, STAG1, PSME4, NCF1, ARHGAP26, MLXIP, FAM110A, DENND1B, DYNLL2, FMO4, PDE2A, CACNA1A, SUSD6, TNFAIP3, NCOA1, PCNX4, RABGAP1, ASTE1, TTC39B, HBB, GLYR1, OGT, ZDHHC20

Column: pcbi.1010761.s009.xlsx-Epi_GEMs-V673
Genes (46): RBKS, AP3M1, PCLAF, DENND1C, UBR5, UBR4, PRKAG2, KCNN4, HGF, MAP3K8, POU2F1, ZNF546, TTF1, IPMK, NPLOC4, TSPAN1, ZNF780A, MFHAS1, STYX, MKNK1, SPSB2, BAHD1, PRH1, MZF1, DHX38, TOX, ZNF274, YTHDF3, SEMA3C, PITX1, GPM6B, YBEY, SSBP2, ANKRD17, CREB3L2, WWTR1, ZMIZ1, SBF1, TTC38, RAPGEF1, RREB1, SPNS2, WDR48, KLHL27, KLHL18, REXO1

Column: pcbi.1010761.s009.xlsx-Epi_GEMs-V674
Genes (48): REV3L, BOLA2B, ZMYM5, SP1, FBXO11, RAB5B, SESN1, CPEB4, THUMPD1, GPD1L, ZBTB25, SUPT20H, HEY1, PHLDA1, SFRP2, ZNF335, INSR, STAB1, HMGCR, TRRAP, C3AR1, SH2D2A, NPW, MRTFB, FXYD1, PRKD3, COA6, PSD4, SLC16A3, PTCH2, SYS1, C15orf40, TBX1, CENPT, ATXN7L1, GAPVD1, ZFP91, RUFY2, LGALS8, AFF1, C12orf76, TBK1, RC3H1, IGIP, MKLN1, CLSTN3, LENG1, ERCC6L2

Column: pcbi.1010761.s009.xlsx-Epi_GEMs-V675
Genes (41): ELL, CTBP2, C12orf76, SBNO1, APOC1, DUSP2, MXRA5, IL1R1, POLRMT, ARRDC3, SPRR1B, H2BC5, PDP1, STK38, RAB27B, TENT5A, SOX4, AGA, KIAA1143, PTGS1, MAP2K4, KCTD18, DYNLT2, FEM1B, CCDC136, NOTCH1, R3HCC1L, HSD17B7, TNIP3, LRRC8B, IL13RA1, YTHDC2, TENT2, LAMC1, PDE12, DTX3L, ZNG1B, IRF2BP2, RBSN, PBX3, ZNF557

Column: pcbi.1010761.s009.xlsx-Epi_GEMs-V676
Genes (43): GPNMB, OPN3, CDK10, ITPRIPL1, MICA, ZFP62, NFATC2IP, ZNF765, IKBKE, EML3, DHX40, TMEM107, XRN1, MROH1, ERMAP, MCPH1, PROB1, SCLT1, ZNF830, AP1M1, FIG4, BEX2, IREB2, TAF1, ZNF891, PELI2, SAMD4B, CCDC57, MTSS1, SLC16A13, NHERF2, EIF3C, SFT2D2, RNF103, CCNG2, CCNT2, METTL22, UFL1, PKN2, IST1, HBEGF, GPAT4, BAG3

Column: pcbi.1010761.s009.xlsx-Epi_GEMs-V677
Genes (43): SHTN1, XPNPEP3, ARHGEF11, BTG1, EPC2, ZNF562, RRAS2, HMGCR, SIPA1L3, IRAK4, PRRT2, DCTN4, WDR73, CAPN12, FBXO28, ASCC3, DENND3, RCHY1, CTDSPL2, RC3H2, RGCC, SELP, PMS1, GPR68, ZRSR2, PPP1R10, TRMT13, RNGTT, ACSL1, FYRD1, FRMD4B, PRMT2IP, KLK1, GOLGB1, SMG7, CUL5, CLASRP, CPSF7, DTNBP1, RASSF7, TENT4B, ZNF766, KAT8

Column: pcbi.1010761.s009.xlsx-Epi_GEMs-V678
Genes (45): RAB3GAP1, C17orf67, TUBA1C, KCTD2, NCKAP5L, RALGDS, ZCCHC10, ADA, ADAM15, HEXIM1, TRAPPC8, SYNE2, SLITRK4, SUPV3L1, MAP2K7, ASXL2, RANBP9, BRD1, COL5A2, KPNA5, SH2D3C, UBE2C, KLHDC4, RANBP2, IL23A, PPP3CB, SPRR2F, NIBAN2, DEPP1, JADE1, IRAG1, RAB21, ARPIN, TRIM35, LRRC8D, ABRAXAS1, SGSM2, CENPB, ID1, STMN3, PHKG1, SORL1, RAB29, ARL14EP, IKZF3

Column: pcbi.1010761.s009.xlsx-Epi_GEMs-V679
Genes (44): TOB1, IKZF2, STEAP2, MMS22L, NOTCH2, EZH1, CBR4, KLHDC10, KRT6B, MMP17, CMTM8, FMO4, TXNDC16, TGFB3, CDKAL1, SLC25A20, RC3H1, NPEPL1, FAM217B, FAM43A, MCOLN2, PUM1, NDST2, CNTRL, TRIM14, CLMB, CRYZL1, MKLN1, NFKBIA, SERPINB9, PI4KB, PABIR2, OSBPL7, JAG1, PPP1R10, BTBD7, GDF11, NMB, ZMAT3, MCM7, PLCL2, MTRFR, GPR82, ING1

Column: pcbi.1010761.s009.xlsx-Epi_GEMs-V680
Genes (46): CTSL, SERPINB2, ZEB1, MPRIP, FCAR, SENP1, BCAS3, SNAPC1, BRPF3, CLEC14A, TMEM135, NECTIN2, ANGPTL4, ATXN1L, TRIM23, SH2B3, SULT2B1, ABCA5, NIBAN1, SF3A1, CAAP1, CFAP410, AREG, PPM1A, SKIC3, PATJ, TAB2, GATAD2A, TCFL5, SORT1, ANKRD17, SLC9A8, PABIR3, CCDC186, NUP58, LCN2, RASA1, MLC1, MKLN1, IVNS1ABP, BCL2L11, DUSP22, ALKBH6, SPEN, PRKAG2, CERT1

Column: pcbi.1010761.s009.xlsx-Epi_GEMs-V681
Genes (41): THAP2, ACER3, DUSP14, H1-0, EPB41L3, PCID2, CLEC7A, RNF43, EFHC1, SCAPER, RPS6KA4, SCYL2, SMNDC1, RAB3GAP1, NHSL2, APP, CLMN, WHAMM, TFF3, FUT8, SP140L, CEP250, SP3, VNN1, IFT38, AP5M1, ADNP, NLRP1, MAP3K3, PRMT2IP, PIAS3, CERK, VCL, MYO6, SNX14, MED17, ZSWIM1, DAAM1, MIGA2, CARF, C12orf60

Column: pcbi.1010761.s009.xlsx-Epi_GEMs-V682
Genes (44): BKGD, ARNT, ZBTB4, C2CD5, EPHB6, LOXL2, CPSF7, ITGAE, EPS8, KLF16, REXO1, TCF7, C3orf62, NINJ2, STC2, USF3, COL13A1, H3-5, ATMIN, LGALS8, GDF11, SLC7A6OS, PDZK1IP1, HES1, RIN3, RYBP, DOT1L, ZBTB44, PRRC2B, FCHO1, SMCHD1, CCNT2, C6orf136, POMC, FRYL, PRMT9, XPO1, CDK12, HBEGF, FAM91A1, ADGRG1, FOSL2, EDEM3, LINS1

Column: pcbi.1010761.s009.xlsx-Epi_GEMs-V683
Genes (47): CREM, WNT10A, UMAD1, PTAR1, TEPSIN, SFSWAP, AGER, USE1, NRIP1, ATP13A2, ADRB2, SOX17, AGAP6, IQSEC1, DCLRE1C, IST1, CREB5, SNX27, PGGHG, SPRR2B, FRYL, FOSL2, AMDHD2, MED26, BORCS5, DUSP6, PIAS3, TYW1B, ARIH2, TRIM25, IL4R, CRKL, TMCC3, ARRDC4, TCEAL9, CHUK, ACTR3B, MSR1, CD81, CDC42EP3, RAB3D, POLR3E, MAP3K7, NCDN, BAZ2B, PRPS1, GOLGB1

Column: pcbi.1010761.s009.xlsx-Epi_GEMs-V684
Genes (46): HUS1, CNOT8, ZBED4, SMAD1, SUZ12, CDC20, ZNF225, HERC5, TMED5, R3HDM1, UPF3B, FHIT, SPATA13, TDRD7, CCDC32, PTGS1, HMOX1, EDEM1, NAF1, KMT5B, MARK2, LCE3D, DHX57, PDS5A, IFIT5, BRD9, OAS1, SWT1, TBC1D31, CHFR, ZNF33A, IL4R, ZBTB4, KIAA0825, CLASRP, ASPSCR1, IRF2BPL, CFAP410, YY1AP1, DENND2C, MGP, AMFR, TULP4, ADAM17, PLAGL2, ANKRD22

Column: pcbi.1010761.s009.xlsx-Epi_GEMs-V685
Genes (46): KLHL8, EPM2AIP1, LBH, STYX, ARRDC3, WDFY1, TAB3, MLLT3, SYT11, AP3M1, EML2, MAGT1, GMCL1, SETD1A, RPA1, NUDT7, NFX1, AZI2, RHOT1, GGA3, TNPO3, CRKL, GGT1, NACC2, MID1IP1, ACOX1, WDTC1, SELENOP, ATP6V0A1, TIPE1, NSUN5, ATXN7L3B, NBR1, TOR4A, WHAMM, AP4E1, RADX, MYO5A, ITM2C, TUBGCP2, ABCD4, RRM2, OGFRL1, ARHGEF6, RPS6KA3, CHD3

Column: pcbi.1010761.s009.xlsx-Epi_GEMs-V686
Genes (44): RIN2, TNFRSF13C, CDKN2D, CBFA2T3, CSF3, SGSH, NCALD, SCO2, PPTC7, ECD, PTCD3, ZZEF1, TMEM116, CHORDC1, KDM2B, AEBP2, SIK3, CABIN1, CARS2, KIDINS220, PELI2, WDR83, SF3A1, DNAJC27, HBA2, HSPA6, PSTPIP2, RIF1, EED, ENDOV, PALMD, ZNF564, EPHA4, NR4A2, CPNE8, GATAD1, DDIT3, NEFL, KDM5C, AGPAT3, MKNK1, GABRP, MYH11, CAMK2G

Column: pcbi.1010761.s009.xlsx-Epi_GEMs-V687
Genes (44): ETV7, METTL8, C6orf47, KDM1B, LYRM1, HIPK3, SMNDC1, PHACTR4, TOGARAM1, SUSD6, MON1B, TRIM11, NUP58, DIS3, DYNC1LI2, NLRC5, ZBTB1, CTBP1, CNFN, MAP2K4, CORO7, PLEKHA1, VPS9D1, U2AF1L4, CHCHD6, STX12, TBC1D9, EXOC2, SWAP70, SLC30A1, RNPC3, FBXO41, DSE, LTB4R, KCTD20, NCK2, AHNAK2, ZSCAN12, VPS26B, DISC1, FGFR1, USP47, IKBKB, SRCAP
